Paper: PMC10758485
Source: Rummagene, which extracts columns of genes from supplementary tables. Genes are given as human symbols even where the study used another organism, and not in the table's order.

Column: Table_2.xlsx-Sheet1-CircaDB_MSigDB
Caption: Click here for additional data file
Genes (1964): AAMDC, AANAT, ABCA1, ABCA10, ABCA6, ABCA8, ABCB1, ABCB11, ABCG1, ABCG2, ABCG5, ABCG8, ABHD16B, ABHD17B, ABL1, ABLIM1, ACACB, ACAD9, ACBD4, ACKR3, ACOX2, ACSF2, ACSL1, ACTN2, ACVR1, ACVR2A, ADA, ADAMTS1, ADAMTS13, ADAMTS4, ADAMTS9, ADAMTSL3, ADAP2, ADCY1, ADD1, ADGRA3, ADGRB3, ADGRE2, ADGRF5, ADH5, ADIPOQ, ADM, ADNP2, ADORA1, ADORA2A, ADSS1, AEBP2, AFAP1, AFDN, AFF1, AFF3, AFF4, AFMID, AGAP5, AGO1, AGO2, AGRP, AGTR1, AGTR2, AHCY, AHNAK, AHR, AIG1, AKAP1, AKAP12, AKAP7, AKAP9, AKR7A2, AKT1S1, ALDH1A1, ALDH1A2, ALDH2, ALDH5A1, ALDH7A1, ALG3, ALOX5, ALS2CL, AMOT, AMT, AMY2B, ANG, ANGPTL4, ANKAR, ANKLE2, ANKMY2, ANKRA2, ANKRD12, ANKRD13C, ANKRD16, ANKRD23, ANKRD36, ANKRD36C, ANKRD39, ANKRD44, ANKRD46, ANKRD6, ANKS1A, ANPEP, ANXA9, AP1AR, AP1M1, AP2S1, AP4S1, APH1B, APOB, APOBEC3F, APOM, AQP7, AQP9, AR, ARGLU1, ARHGAP12, ARHGAP15, ARHGAP21, ARHGAP26, ARHGAP28, ARHGAP29, ARHGAP33, ARHGAP42, ARHGAP6, ARHGAP8, ARHGEF26, ARHGEF28, ARID2, ARID3B, ARID4A, ARID4B, ARID5A, ARID5B, ARL10, ARL5B, ARMC2, ARMCX1, ARMCX4, ARMCX6, ARNT, ARNT2, ARRDC3, ARVCF, AS3MT, ASB10, ASB16, ASIC1, ASPA, ATF2, ATF3, ATF4, ATF5, ATG14, ATG2B, ATOH7, ATOSA, ATP1B3, ATP5IF1, ATP6V0E2, ATP6V1H, ATP8A1, ATR, ATXN7, AURKC, AVP, AZIN1, B3GALNT1, B4GALT5, BACH1, BAG3, BAMBI, BANF1, BASP1, BAZ2B, BBS1, BBS2, BBS4, BBS9, BCAS3, BCAT1, BCL3, BDH2, BEND5, BEX3, BEX4, BHLHE40, BHLHE41, BICRAL, BIRC5, BLTP1, BLVRA, BMAL1, BMAL2, BMF, BMP4, BMP5, BNIP2, BNIP3L, BOD1L1, BPGM, BPHL, BPTF, BRAF, BRD4, BRF1, BRWD1, BST1, BTBD8, BTBD9, BTG1, BTG3, BTRC, BYSL, C1QTNF2, C1QTNF7, C2CD5, C3AR1, C5AR1, CA14, CAB39L, CABLES1, CACNA2D2, CACNA2D3, CADM2, CADPS, CAPRIN2, CAPS2, CARF, CARM1, CARTPT, CASP9, CAVIN3, CBLC, CBX3, CBX7, CBY1, CCAR2, CCBE1, CCDC102A, CCDC106, CCDC125, CCDC146, CCDC152, CCDC180, CCDC183, CCDC191, CCDC28A, CCDC28B, CCDC6, CCL2, CCL20, CCL5, CCN1, CCNG2, CCNH, CCNL1, CCNT2, CCR1, CCT3, CD14, CD1D, CD34, CD40, CD40LG, CD46, CD47, CD58, CD63, CD9, CD93, CDA, CDAN1, CDC14B, CDC16, CDC42SE1, CDIP1, CDK2, CDK4, CDKN1A, CDKN1B, CDKN1C, CDNF, CDPF1, CDR2, CDRT4, CDS2, CEBPB, CEBPD, CELF2, CEMIP2, CENPC, CEP112, CEP120, CEP295, CEP350, CEP44, CEP68, CEP83, CEP95, CETN3, CFAP70, CFAP91, CFL1, CHAC2, CHADL, CHD1, CHD2, CHD6, CHD7, CHD9, CHDH, CHEK1, CHERP, CHI3L1, CHIC1, CHIC2, CHKA, CHMP1B, CHN1, CHPT1, CHRM1, CHRNB2, CHST10, CHST12, CHSY1, CIAO1, CIART, CILK1, CIMAP3, CIPC, CKAP4, CKB, CLASP2, CLCF1, CLDN4, CLDN5, CLK4, CLN8, CLOCK, CLPX, CLU, CLYBL, CMBL, CMTR1, CNKSR3, CNNM3, CNNM4, CNOT2, CNOT6L, CNOT9, CNTFR, CNTLN, CNTROB, COA5, COG1, COG5, COL11A2, COL13A1, COL21A1, COL24A1, COL28A1, COL4A3, COL4A5, COL7A1, COL9A3, COLGALT2, COMMD4, COQ3, COQ4, COQ7, CORO1C, COX4I2, COX6A2, CPEB3, CPED1, CPT1A, CRACR2B, CREB1, CREB5, CREBBP, CREBRF, CREBZF, CREM, CRH, CRTC1, CRTC2, CRTC3, CRX, CRY1, CRY2, CRYAB, CRYL1, CRYM, CRYZL1, CSF2RA, CSF2RB, CSF3R, CSGALNACT1, CSNK1D, CSNK1E, CSRNP1, CST3, CTDSPL2, CTF1, CTNNBIP1, CTPS1, CTPS2, CTSB, CTSF, CTSL, CTSO, CUL1, CUL4A, CX3CL1, CXCL1, CXCL8, CXCR1, CYB5D2, CYBRD1, CYP1A1, CYP1B1, CYP27A1, CYP2U1, CYP4X1, CYP7A1, CYRIA, CYS1, CYSLTR2, DAPK2, DAZAP2, DBP, DCAF16, DCAF8, DCAKD, DCBLD1, DCUN1D2, DCUN1D3, DDC, DDHD2, DDR2, DDX21, DDX46, DDX5, DENND10, DENND6A, DEPTOR, DGCR6L, DGKD, DHCR7, DHRS12, DHRS3, DHX9, DIAPH2, DIXDC1, DKK3, DLC1, DMAP1, DMKN, DNAJA1, DNAJA4, DNAJB1, DNAJB11, DNAJB14, DNAJC19, DNALI1, DNMBP, DNTTIP2, DOK6, DOP1A, DOT1L, DPH1, DPH6, DPY19L4, DRD1, DRD2, DRD3, DRD4, DSC1, DSE, DST, DSTYK, DTWD2, DTX3, DUSP1, DUSP10, DUSP19, DUSP2, DUSP28, DUSP4, DVL2, DYNC2LI1, DYRK1A, DYRK3, DZIP3, EBF2, EBLN2, ECH1, ECHDC2, EDA, EEF1AKMT1, EEF2K, EFCAB7, EFCC1, EGFR, EGR1, EGR3, EID2B, EID3, EIF2AK3, EIF4A1, EIF4B, EIF4G2, EIF5A, ELF2, ELF4, ELL, ELL2, ELOVL3, ELOVL5, ELP2, EMD, EMILIN3, EML4, ENAH, ENG, ENO1, EOGT, EP300, EPAS1, EPB41L1, EPHA2, EPHA4, EPHA7, EPHX1, EPHX2, EPS15, ERBB2, ERBB3, ERBB4, ERC2, ERCC1, ERCC3, ERF, ERMAP, ERMARD, ERRFI1, ESYT2, ETFBKMT, ETS2, ETV1, ETV6, EVC, EXD3, EXTL2, EZH2, F10, F2R, F2RL2, F2RL3, F7, FADS1, FAH, FAHD2A, FAM117A, FAM117B, FAM131A, FAM133B, FAM13A, FAM13C, FAM149A, FAM181B, FAM185A, FAM217B, FAM219B, FAM227B, FAM228B, FAM76A, FAM78A, FAM8A1, FANCL, FARP2, FAS, FAT1, FAXDC2, FBP1, FBXL17, FBXL2, FBXL22, FBXL3, FBXO21, FBXO3, FBXO33, FBXO40, FBXW11, FBXW4, FCGR2A, FERMT2, FEZ1, FGD4, FGF12, FGF19, FGFR1, FGFR4, FHIT, FHL1, FIGN, FJX1, FKBP11, FLRT2, FMO4, FMR1, FN3K, FNBP4, FNIP2, FOSL1, FOSL2, FOXJ2, FOXJ3, FOXK1, FOXK2, FOXN3, FOXO3, FOXP1, FOXRED2, FPR1, FREM1, FRS3, FRYL, FSD2, FUNDC1, FXR1, FXYD1, FZD1, G0S2, G6PD, GAB1, GAB2, GABARAPL2, GABPB1, GABPB2, GADD45A, GADD45B, GALC, GALM, GALNT11, GALT, GANC, GAPDH, GARIN5A, GARNL3, GAS2, GATAD2B, GATM, GCC2, GCLC, GCLM, GEM, GEMIN8, GET1, GFOD1, GFPT1, GFPT2, GFRA1, GFRA3, GGCT, GGTA1, GHR, GHRH, GHRL, GIMAP5, GLI3, GLO1, GLOD4, GLRX, GLRX5, GLT8D2, GLUL, GM2A, GNA11, GNA15, GNAI1, GNAO1, GNAQ, GNL2, GOLGA8B, GOLGB1, GPATCH1, GPBP1, GPCPD1, GPR3, GPR4, GPRASP1, GPRASP2, GPRASP3, GPRC5A, GPRC5B, GPS1, GPSM1, GRB7, GRHL1, GRIA1, GRIK2, GSAP, GSK3B, GSTA4, GSTK1, GSTM2, GSTM3, GSTM4, GSTM5, GSTP1, GTF2H5, GTF2IRD2, GTF2IRD2B, GTF3C5, GUCY1A1, H2AC8, H2AZ2, H2BC15, H3-3B, HAND2, HAPLN3, HAS1, HBEGF, HBP1, HCFC1R1, HCK, HCRTR1, HCRTR2, HDAC1, HDAC2, HDAC3, HDAC5, HDGFL2, HEATR5B, HEBP1, HECTD4, HELZ2, HEMK2, HERC5, HERPUD1, HES4, HFE, HGS, HGSNAT, HIBADH, HIF1A, HILPDA, HIRIP3, HIVEP2, HLA-DMA, HLF, HLTF, HM13, HMGA1, HMGCL, HMGN3, HMGN5, HMOX1, HNF1B, HNMT, HNRNPA0, HNRNPAB, HNRNPD, HNRNPDL, HNRNPU, HOMER1, HORMAD2, HPSE, HS3ST1, HS3ST2, HSPA6, HSPA8, HTR7, HYCC2, HYKK, HYLS1, ICA1L, ICAM1, ICAM5, ICOS, ICOSLG, ID2, ID3, ID4, IDI1, IDNK, IER2, IER3, IER5, IFNAR1, IFNAR2, IFNGR1, IFNGR2, IFNLR1, IFRD1, IFT38, IFT70A, IFT74, IFT81, IGF1R, IGFBP3, IGIP, IGSF11, IGSF8, IL10RA, IL10RB, IL11RA, IL12RB2, IL15RA, IL18RAP, IL1B, IL1RAP, IL20RA, IL20RB, IL21R, IL22RA1, IL27RA, IL2RA, IL2RB, IL2RG, IL33R, IL36R, IL3RA, IL4R, IL5RA, IL6, IL6R, IL6ST, IL7R, IL9R, ILF3, IMMP1L, INHBA, INO80C, INO80D, INO80E, INPP5J, INPPL1, INSC, INSIG1, INSR, INTS6L, INTU, IPMK, IQSEC2, IRAK1, IRAK1BP1, IRAK3, IRF1, ISG20, ISOC1, ISYNA1, ITFG2, ITGA5, ITGA8, ITPKC, ITPR1, ITPRIP, IVD, IWS1, JAK1, JAK2, JAK3, JAM2, JMJD1C, JMY, JUN, JUND, KANSL1L, KAT6B, KAZALD1, KBTBD6, KBTBD7, KCND2, KCNH7, KCNJ15, KCNJ3, KCNK17, KCNMA1, KDM3A, KDM3B, KDM5A, KDM5B, KDM6B, KIAA1217, KIAA1328, KIAA1614, KIF13A, KIF13B, KIF22, KIT, KIZ, KLF10, KLF13, KLF15, KLF4, KLF6, KLF9, KLHDC1, KLHDC2, KLHDC3, KLHDC9, KLHL20, KLHL21, KLHL22, KLHL27, KLHL30, KLHL38, KLHL40, KLKB1, KMT2A, KMT2E, KPNA5, L3MBTL4, LARP4B, LARP6, LATS2, LCOR, LDAF1, LDB1, LDB3, LDLR, LDLRAD2, LEFTY2, LEMD3, LEP, LFNG, LGALS3, LGR4, LIF, LIFR, LIG4, LIMCH1, LIN9, LMNA, LMNB1, LMNB2, LMO3, LMO7, LONRF1, LONRF3, LRCH1, LRCH2, LRRC17, LRRC20, LRRC27, LRRC31, LRRC37B, LRRC39, LRRC75B, LRRCC1, LRRFIP2, LRRN3, LSAMP, LSMEM2, LTBP3, LYPLAL1, LYRM9, MAFF, MAFG, MAFK, MAGED1, MAGED2, MAGEL2, MAGI2, MAGI3, MAL, MALT1, MAMDC2, MAML3, MAMLD1, MAMSTR, MAP2K3, MAP3K13, MAP3K14, MAP4K4, MAP6, MAP7D1, MAPK1, MAPK10, MAPK11, MAPK12, MAPK13, MAPK14, MAPK15, MAPK3, MAPK4, MAPK6, MAPK7, MAPK8, MAPK9, MAPKAP1, MAPRE1, MARCKSL1, MARCO, MARF1, MARK3, MARVELD1, MAST4, MAT2B, MATN2, MAU2, MB21D2, MBIP, MBOAT1, MBTD1, MC3R, MCAM, MDM2, MDP1, MECP2, MED1, MED13, MED13L, MED15, MED26, MEDAG, MEF2C, MEF2D, MEIS2, MET, METTL1, METTL17, METTL25, METTL27, METTL3, MFAP4, MFSD11, MGMT, MICAL3, MICU3, MIDEAS, MIDN, MIGA1, MINDY1, MITF, MKNK2, MKRN1, MLC1, MLKL, MLST8, MMP19, MOB1B, MOB3B, MOCS2, MORC3, MPHOSPH10, MPL, MPP1, MPST, MROH7, MRPL12, MRPL17, MRPL43, MSRB1, MT2A, MTA1, MTA3, MTF2, MTFP1, MTNR1A, MTNR1B, MTOR, MTR, MTTP, MTUS2, MVB12B, MX2, MXI1, MYBBP1A, MYC, MYF6, MYL6B, MYLK, MYOZ3, N4BP2, N4BP2L2, NAA25, NAALAD2, NAGLU, NAMPT, NANS, NAP1L4, NAP1L5, NAV3, NBL1, NCAPH2, NCF2, NCKAP1, NCOA1, NCOA2, NCOA4, NCOA6, NCOR1, NDEL1, NDFIP1, NDN, NDRG2, NDRG3, NDUFB4, NDUFS7, NECAP1, NEK10, NEK11, NEK3, NEMP2, NET1, NFATC1, NFE2L2, NFIA, NFIB, NFIL3, NFIX, NFKBIA, NFYC, NGFR, NINL, NKRF, NKX2-1, NKX3-1, NLGN1, NLGN3, NLRC3, NME1, NME1-NME2, NME3, NME5, NMNAT3, NMRAL1, NMS, NNMT, NOCT, NOD2, NOM1, NONO, NOP16, NOP2, NOP53, NOP58, NOS2, NPAS2, NPC1, NPHP1, NPM3, NPNT, NPRL2, NPS, NPY2R, NR1D1, NR1D2, NR1H3, NR2C1, NR2F6, NR3C1, NR3C2, NR4A1, NR4A3, NRBP2, NREP, NRF1, NRG1, NRIP1, NRXN1, NRXN3, NSMCE4A, NSUN2, NSUN6, NT5DC3, NTM, NTNG1, NTRK1, NTRK3, NUDT12, NUDT6, NUDT7, NUFIP1, NUMA1, NUP153, NXF3, NXPH3, NXT1, OAZ2, OBSL1, OGDHL, OGT, OLFML1, OLFML3, OLR1, OPHN1, OPN3, OPN4, OPRL1, ORMDL3, OSBPL6, OSBPL9, OSCP1, OSGEPL1, OSMR, OTOGL, OTULIN, OXR1, P2RX1, P2RY2, P4HB, PAAF1, PABIR3, PAK6, PANK1, PANX1, PAPLN, PAQR3, PARD3B, PARP2, PASD1, PAWR, PAX4, PBX3, PBXIP1, PCMTD1, PCMTD2, PCSK2, PCYOX1, PDCD4, PDE1C, PDE4DIP, PDE8A, PDGFRA, PDGFRB, PDIA4, PDLIM7, PDZK1, PEBP1, PELI1, PER1, PER2, PER3, PERP, PEX1, PEX7, PF4, PFKFB3, PFN1, PGAP1, PGAP2, PGBD4, PGLYRP2, PGM5, PGR, PHC3, PHF13, PHF3, PHKB, PHLDB3, PHLPP1, PIAS3, PICALM, PIGA, PIGF, PIK3IP1, PIK3R1, PIM1, PIWIL4, PKD1, PKM, PKN2, PLA2G4B, PLA2G5, PLA2R1, PLAAT1, PLAG1, PLAU, PLAUR, PLCD3, PLCH1, PLCL1, PLD1, PLD6, PLEKHA5, PLEKHA6, PLEKHB2, PLEKHG1, PLEKHG2, PLEKHG3, PLEKHH2, PLEKHH3, PLEKHM3, PLIN2, PLK2, PLK3, PLPP3, PLPP7, PLSCR1, PLXDC2, PLXNA2, PML, PMM1, PMP2, PMP22, PMPCB, PNMA3, PNMA8A, PNMA8B, PNP, PNPLA7, PNRC1, POGZ, POLR1G, POLR2H, POLR3A, POLR3C, POMP, POMT1, POP1, POU2F1, PPARA, PPARD, PPARG, PPARGC1A, PPBP, PPFIBP2, PPIA, PPIB, PPIF, PPM1A, PPM1L, PPOX, PPP1CA, PPP1CB, PPP1CC, PPP1R13B, PPP1R15A, PPP1R18, PPP1R1C, PPP1R21, PPP1R26, PPP1R3C, PPP1R3D, PPP1R9A, PPP2CB, PPP2R3A, PPP2R3B, PPP2R5C, PPP3CA, PPP3R1, PPRC1, PRCD, PRDM5, PRDM6, PRF1, PRKAA1, PRKAA2, PRKCB, PRKCG, PRKDC, PRKG2, PRMT5, PRMT7, PRNP, PROK1, PROK2, PROKR2, PROS1, PROX1, PRRT1, PRSS23, PRSS35, PRTFDC1, PSIP1, PSMA4, PSMA5, PSMC4, PSMD12, PSMD14, PSPC1, PSTK, PTEN, PTGDS, PTGES, PTP4A1, PTPA, PTPN1, PTPN21, PTPN4, PTPRA, PTPRB, PTPRC, PTPRD, PTPRN2, PTPRT, PURA, PUS10, PXDC1, PXDNL, PXN, PYGB, PYROXD2, QDPR, QKI, QPRT, QSOX1, QTMAN, R3HDM2, RAB12, RAB13, RAB21, RAB28, RAB30, RAB33A, RAB37, RAB40B, RABGAP1L, RAD9A, RAI1, RALGPS1, RALGPS2, RALYL, RAN, RANBP3, RAPGEF4, RAPGEF5, RAPGEF6, RARA, RARB, RARG, RASA1, RASA3, RASL11A, RASSF1, RASSF9, RAVER2, RBL2, RBM17, RBM24, RBM25, RBM38, RBM4, RBM43, RBM4B, RBMS1, RBMX, RBPMS, RCAN2, RCBTB2, RCCD1, RCE1, RCOR3, RD3L, REL, RELB, RELCH, RENBP, REPS1, RERE, REV1, RFTN2, RGMB, RGN, RGS1, RGS11, RGS16, RGS3, RGS6, RGS9, RHOG, RHOU, RICTOR, RIGI, RIOK3, RIPK2, RIPK4, RLF, RNASE2, RNASE4, RND3, RNF103, RNF122, RNF126, RNF138, RNF149, RNF152, RNF182, RNF187, RNF207, RNF217, RNF38, RNF4, RNF43, RNLS, RNPC3, ROBO2, ROCK2, RORA, RORB, RORC, RPRD2, RPS27A, RPS6KA5, RPTOR, RRAGD, RREB1, RRP1, RSF1, RSPO1, RSPO2, RTTN, RUFY2, RUFY3, RUNX1T1, RUSC1, RXRA, S100A11, S100A4, SALL2, SAMD12, SANBR, SAPCD1, SARDH, SARS2, SAT1, SAT2, SAXO6, SAYSD1, SBF2, SBNO2, SC5D, SCAF8, SCAPER, SCML1, SCN7A, SCP2, SCRN2, SDC4, SDCBP2, SDE2, SDF2L1, SDHAF3, SEC16B, SEC61G, SELE, SELENBP1, SELP, SELPLG, SEMA5A, SEMA6C, SEMA6D, SENP2, SENP6, SENP7, SEPSECS, SERP2, SERPINB13, SERPINB2, SERPINB9, SERPINE1, SERTAD1, SESN1, SESN2, SESTD1, SETBP1, SETD7, SETDB2, SETX, SF1, SF3A2, SF3A3, SFPQ, SFSWAP, SFTPC, SFXN1, SGMS2, SGSH, SH2B2, SH3BP5, SH3D19, SH3RF1, SH3TC2, SHC1, SHPRH, SIK1, SIN3A, SINHCAF, SIRT1, SIRT4, SIX3, SKA2, SKAP1, SKIL, SKP1, SLA, SLC10A1, SLC10A2, SLC12A6, SLC15A2, SLC16A12, SLC16A6, SLC19A2, SLC1A7, SLC20A1, SLC20A2, SLC22A4, SLC23A2, SLC25A14, SLC25A19, SLC25A36, SLC25A42, SLC25A45, SLC26A11, SLC29A1, SLC29A2, SLC2A12, SLC2A3, SLC2A4RG, SLC35F1, SLC40A1, SLC4A7, SLC6A4, SLC7A5, SLC9A3, SLCO4A1, SMAD4, SMAD7, SMARCAL1, SMARCD3, SMG1, SMIM10, SMIM11, SMIM14, SMIM19, SMIM8, SMO, SMURF1, SMURF2, SMYD3, SNAI1, SNIP1, SNRPD1, SNRPF, SNRPG, SNRPN, SNTA1, SNURF, SNX15, SNX29, SOCS2, SOCS3, SOX14, SOX15, SOX5, SOX7, SPAG16, SPAG8, SPAG9, SPARC, SPATA6, SPATA7, SPECC1, SPG7, SPHK1, SPIN2B, SPPL3, SPRY2, SPSB4, SPTAN1, SPTBN1, SPTLC3, SRC, SREBF1, SREBF2, SRF, SRM, SRPK3, SRPRB, SRSF11, SRSF3, SRSF5, SSBP2, SSH3, SSPN, SSX2IP, ST8SIA1, STAR, STARD13, STARD4, STARD7, STARD9, STAT3, STAT5A, STAT5B, STBD1, STC1, STK33, STK40, STMN1, STOM, STX11, STX7, SUMO1, SUMO3, SUN1, SUV39H1, SUV39H2, SWT1, SYDE2, SYNDIG1, SYNGR3, SYNJ2, SYNPR, SYT15, TAB2, TAB3, TACC1, TAF1D, TARBP1, TASOR2, TBC1D5, TBC1D8, TBCEL, TBL1X, TBL1XR1, TBX5, TCEA2, TCEA3, TCERG1, TCP11L2, TDRD3, TEAD1, TEF, TENM3, TENT5A, TESK2, TET2, TEX10, TFB1M, TFDP2, TFEB, TFPI2, TGFB1, TGFB2, TGFB3, TGFBI, TGIF1, TGS1, TH, THBD, THBS1, THBS2, THNSL1, THRA, THRAP3, THRB, THYN1, TIAM1, TIE1, TIMELESS, TIMP2, TIPARP, TK2, TLE1, TLE4, TLR2, TLR4, TLR7, TLR8, TM4SF1, TMBIM1, TMC4, TMCC1, TMED4, TMED9, TMEM108, TMEM116, TMEM129, TMEM131L, TMEM132B, TMEM140, TMEM143, TMEM144, TMEM17, TMEM240, TMEM25, TMEM65, TMEM67, TMEM88, TMEM8B, TMEM94, TMOD2, TMX4, TNFAIP2, TNFRSF10B, TNFRSF11A, TNFRSF1A, TNFRSF1B, TNFSF12, TNKS2, TNRC6A, TNRC6B, TNRC6C, TNS1, TOB1, TOB2, TOM1L2, TONSL, TOP1, TOP2A, TP53, TP53INP2, TPCN1, TPH1, TPH2, TPRG1L, TPTEP2-CSNK1E, TRAF4, TRAPPC2L, TREM1, TRERF1, TRHDE, TRIB1, TRIM28, TRIM33, TRIM45, TRIP4, TRIP6, TRPC1, TSC2, TSC22D2, TSC22D3, TSLP, TSNARE1, TSPOAP1, TSPYL2, TST, TTC17, TTC21B, TTC28, TTC32, TTC8, TTLL3, TTLL7, TUB, TUBA1B, TUBA1C, TUBB3, TUBD1, TUBG1, TUBG2, TUT7, TWF2, TXLNG, TXN2, TXNDC16, TYK2, TYMS, U2AF1, UACA, UAP1, UBA52, UBA7, UBB, UBC, UBE2D4, UBE2E3, UBE3A, UBL3, UBR2, UBR3, UBXN7, UCK1, UCK2, UCP3, UGCG, UGDH, UGP2, UHRF2, ULK1, ULK2, ULK4, UNC5C, UNK, UPB1, UPF3A, UROD, USB1, USF2, USHBP1, USP12, USP2, USP24, USP3, USP30, USP36, USP40, USP46, USP51, UTRN, UTS2, UTS2R, UVRAG, VANGL2, VAPA, VASP, VCAM1, VEGFA, VMA22, VMP1, VN1R1, VPS13A, VPS13B, VPS37B, VPS39, WDR27, WDR36, WDR43, WDR48, WDR5, WDR59, WDR74, WDR77, WDR91, WDSUB1, WEE1, WNT5A, WNT5B, WNT9A, XPA, XRCC4, XRCC5, XRCC6, YARS1, YPEL1, YTHDC1, YY1AP1, ZBTB10, ZBTB16, ZBTB2, ZBTB21, ZBTB3, ZBTB37, ZBTB4, ZBTB44, ZBTB8A, ZC2HC1A, ZC3H6, ZC3H7A, ZCWPW1, ZCWPW2, ZDBF2, ZDHHC18, ZER1, ZFAND2A, ZFAND5, ZFHX3, ZFP14, ZFP2, ZFP36, ZFPM2, ZFR, ZFYVE1, ZFYVE21, ZHX3, ZKSCAN8, ZMAT1, ZMYM2, ZMYM3, ZSCAN18, ZSCAN2, ZSWIM6, ZZZ3

Column: fimmu-14-1273114.nxml--id; Table_1.xlsx-Sheet1-Differential_Circadian_rhythm_genes
Caption: group and 12 were down-regulated in the OSA group ( Figures 1A, B , **Table 1**)  Circadian rhythm related DEGsLYPLAL1FAM185AEGR1CSRNP1DUSP1TIPARPNR4A1MYCATF3SOCS3ZFP36JUNSLC2A3KLF4CHI3L1
Genes (15): ATF3, CHI3L1, CSRNP1, DUSP1, EGR1, FAM185A, JUN, KLF4, LYPLAL1, MYC, NR4A1, SLC2A3, SOCS3, TIPARP, ZFP36
